Paper: PMC10274772 (part 5 of 5)
Source: Rummagene, which extracts columns of genes from supplementary tables. Genes are given as human symbols even where the study used another organism, and not in the table's order.

Column: media-4.xlsx-cluster8_1883genes-Ensembl_ID
Caption: analysis, and detected 435 genes that were differentially expressed between TCDD-treated siCtrl and siTFAP2A (**Supplementary Data 4**)
Genes (1854): A2ML1 AACS AADACL2 AAGAB AAMP AARS1 AASDH ABCA12 ABCA5 ABCB7 ABCG1 ABHD10 ABHD17B ABHD3 ABHD4 ABHD5 ABI1 ABTB1 ACADS ACAP1 ACAP3 ACBD5 ACCS ACOT13 ACOT2 ACSL1 ACTL6A ACTR10 ACTR6 ACY1 ACYP2 ADAM17 ADAM8 ADAMTS6 ADAMTSL4 ADAT2 ADCK2 ADH7 ADK ADM2 ADPRM ADTRP AFG1L AFTPH AGA AIF1L AIFM2 AIFM3 AIG1 AIP AJUBA AK3 AKAP10 AKAP8L AKR1C2 AKR1C3 AKTIP ALDH1A2 ALDH1L2 ALDH3A1 ALDH9A1 ALG12 ALG5 ALOX12B ALPK1 ALS2CL AMFR AMMECR1 AMMECR1L AMN AMN1 AMT AMZ2 ANGEL1 ANKRA2 ANKRD13D ANKRD35 ANKRD46 ANKS3 ANKZF1 ANXA3 AP1AR AP1M2 APH1A APIP APLF APPBP2 AQP3 ARAP1 ARFRP1 ARG1 ARG2 ARHGAP22 ARHGAP27 ARHGEF18 ARHGEF2 ARHGEF37 ARL1 ARL16 ARL4A ARL4D ARL5B ARMC10 ARMCX1 ARPC5 ARRDC1 ARRDC3 ARTN ARV1 ASAH1 ASAP2 ASAP3 ASCC1 ASCL2 ASNS ASPG ATAD1 ATF4 ATG12 ATG14 ATG4A ATG7 ATL2 ATP10D ATP11B ATP2C2 ATP5F1B ATP5F1E ATP5MK ATP5PD ATP6AP2 ATP6V0B ATP6V1A ATP6V1B2 ATP6V1C2 ATP6V1G1 ATP6V1H ATP8B1 ATP8B2 ATXN3 AUH AVEN AVPI1 AZIN1 B2M B3GNT9 B4GALT4 B4GALT7 B4GAT1 BAG4 BAMBI BBOX1 BBS10 BBS12 BBS7 BCDIN3D BCL2L10 BCL2L2 BCL6 BDH2 BEST1 BET1 BFSP1 BICDL1 BICDL2 BIK BIRC3 BIVM BKGD BLMH BLOC1S4 BLOC1S6 BLVRB BMAL1 BNIP2 BNIPL BOD1 BORCS6 BPNT2 BRD1 BRF2 BRI3 BROX BSPRY BTBD10 BTF3L4 BTG1 BTG2 C11orf65 C12orf60 C12orf76 C14orf93 C15orf40 C15orf61 C15orf62 C17orf75 C19orf33 C1GALT1C1 C1orf210 C22orf39 C5orf34 C8orf82 C9orf40 C9orf72 CA5B CADM1 CADM4 CALCOCO1 CALR CAMK2D CAMKK1 CAMLG CANX CAPG CAPN10 CAPN12 CAPN7 CAPNS1 CAPNS2 CARD14 CARM1 CARS1 CASP4 CASZ1 CBLC CBR4 CBS CBX3 CBX8 CCDC126 CCDC167 CCDC28A CCDC51 CCDC71L CCDC85B CCDC88B CCL20 CCNB1IP1 CCNC CCNG1 CCNG2 CCNL2 CCNO CCPG1 CCSAP CCT8 CCZ1B CD1D CD36 CD55 CD9 CDC34 CDC37L1 CDC42EP5 CDH26 CDK10 CDK7 CDKN1A CDKN1B CDKN2B CDKN3 CDS1 CEBPB CEBPG CEP120 CEP44 CEP57 CEP70 CEPT1 CERS3 CERS4 CES2 CETN3 CFAP298 CFAP36 CFDP1 CFLAR CHAC1 CHCHD2 CHD2 CHID1 CHMP1B CHMP4C CHMP5 CHODL CHP2 CHURC1 CIAO3 CKB CLCA2 CLCN5 CLDN12 CLDN7 CLDND1 CLIP2 CLIP4 CLK1 CLK4 CLNS1A CLPX CMPK1 CMTM6 CNBP CNGA1 CNIH1 CNIH4 CNKSR3 CNOT8 CNPPD1 CNTRL COA5 COA6 COG3 COG4 COG6 COL8A1 COMMD10 COMMD3 COMMD8 COPA COPB1 COPS4 COPS8 COQ2 COQ5 COQ8B COX11 COX14 COX18 COX5B COX6A1 COX6C COX7A2L COX7C CPNE1 CPNE8 CPOX CPS1 CRADD CRB3 CREBRF CREBZF CREG1 CRELD1 CRELD2 CRIPT CRLF3 CRTAP CRYBG1 CRYL1 CRYZ CSNK1A1 CSNK1G3 CSTA CTH CTSL CUL9 CWH43 CYB561 CYB5R4 CYP39A1 CYP3A5 CYP4B1 CYP4F12 CYP51A1 D2HGDH DAPK1 DAPL1 DBP DBT DCAF11 DCK DCTD DCTN3 DCUN1D1 DCUN1D3 DCUN1D5 DCXR DDHD2 DDIT3 DDIT4 DDOST DDR2 DDX17 DECR1 DEDD2 DEF6 DEFB1 DENND4C DESI2 DGAT2 DGCR6 DGKQ DHDH DHPS DHRS7 DHX32 DLK2 DMAC1 DMRTA1 DMXL1 DNAJA4 DNAJB11 DNAJB14 DNAJB9 DNAJC10 DNAJC19 DNAJC24 DNAJC3 DNAL4 DNASE1 DNER DNPH1 DOCK9 DOP1A DPH5 DPH7 DPP7 DPY19L4 DR1 DRAM2 DSC1 DSG3 DSTYK DUS4L DUSP19 DUSP5 DVL1 DYM DYNC2LI1 EBAG9 EBPL ECHDC1 ECM2 ECSIT EDEM1 EDEM2 EDEM3 EEF1A1 EEF1D EFCAB11 EFNA3 EFS EHBP1L1 EHF EIF2A EIF2AK3 EIF2S2 EIF2S3 EIF3E EIF3K EIF4A2 EIF4B EIPR1 ELMO3 ELOC ELOVL4 ELOVL7 ELP2 EMC3 EMC9 EML2 ENDOG ENDOV ENTPD6 ENTR1 ENY2 EPGN EPHB3 EPHX2 EPOR EPRS1 EPS15 EPS8L1 ERCC6 EREG ERGIC3 ERI2 ERLEC1 ERMAP ERMARD ERO1B ERP29 ERP44 ESCO1 ESRP1 ESRRA ESYT3 ETAA1 EVA1B EVI5L EVPL EXD2 EXD3 EXOC1 EXOC5 EXPH5 EZH1 F11R FAHD1 FAM117B FAM131A FAM135A FAM167A FAM169A FAM174A FAM177A1 FAM199X FAM20B FAM219B FAM220A FAM228B FAM241A FAM3A FAM76B FAM8A1 FAN1 FANCE FANCF FAU FBH1 FBXL14 FBXL20 FBXL3 FBXL4 FBXL5 FBXO27 FBXO38 FBXO45 FBXO8 FBXW4 FCGRT FCSK FDXR FGF11 FGF2 FGFR3 FH FHL1 FICD FIG4 FKBP2 FLCN FLRT3 FLYWCH1 FMNL2 FNIP1 FNIP2 FNTA FOXN2 FOXQ1 FPGT FRA10AC1 FRAT2 FRMD6 FRRS1 FUCA1 FUCA2 FUNDC1 FUT1 FUT3 FUZ FXR1 FXYD3 FYN FZD6 G2E3 GAB1 GABPA GALK1 GALK2 GALNT3 GALNT5 GAREM1 GARS1 GAST GATAD1 GATD3 GCHFR GCNT4 GDF15 GDPD3 GET1 GGACT GHITM GID4 GID8 GK5 GLRX3 GLRX5 GLUD1 GMCL1 GMPR2 GNAI3 GNB1L GNB5 GNRH1 GNS GOLGA2 GOLGA5 GOLPH3L GOT1 GPAT3 GPATCH2 GPBP1L1 GPD1L GPN3 GPR107 GPRC5C GPRIN2 GPSM1 GPSM2 GPT2 GPX8 GRAMD2A GRB10 GRPEL2 GSAP GSDMB GSKIP GSS GSTO1 GSTO2 GSTZ1 GTF2A2 GTF2F2 GTF2H3 GTF2H5 GTF2IRD1 GTF3C3 GTPBP2 H1-0 H2AJ H3-3B HACL1 HACL2 HADHA HADHB HAGH HAL HAPSTR1 HARS2 HAUS4 HAX1 HBP1 HCFC2 HDAC11 HDAC5 HDAC6 HDAC9 HDDC3 HDHD3 HDHD5 HDIP1 HEATR5A HEATR5B HEBP2 HECA HECTD4 HEMK1 HERC4 HERPUD1 HES7 HEXA HEXD HFE HINFP HINT1 HINT3 HK1 HKDC1 HLA-E HMBOX1 HMGCL HMGN4 HMMR HNRNPC HNRNPDL HNRNPH2 HOOK1 HOOK2 HOPX HPGD HPS5 HSBP1L1 HSD17B12 HSD17B2 HSD17B7 HSDL2 HSF2 HSP90B1 HSPA13 HSPA5 HSPBAP1 HTATIP2 HTR7 HTRA1 HTRA2 HYCC2 HYOU1 IAH1 IARS1 IARS2 IBTK ID1 ID3 IER3IP1 IFI27 IFI27L2 IFNGR1 IFNGR2 IFNLR1 IFT27 IFT43 IFT80 IGBP1 IGFL2 IGIP IGSF8 IL10RB IL11 IL17RC IL20RB IMPDH2 ING4 INO80B INPP1 INPPL1 INSIG2 INSYN1 INTS10 INTS14 INTS2 INTS6 IPMK IQCB1 IRAK4 ITCH ITSN2 JDP2 JMJD7-PLA2G4B JMY JPH2 JRKL KANSL1L KARS1 KAT14 KATNBL1 KBTBD2 KBTBD6 KCNG1 KCNK1 KCNK10 KCTD15 KCTD9 KDM4A KDM7A KGD4 KHDC4 KHNYN KIF13B KIF21A KIF5B KIFAP3 KIFC2 KIFC3 KLF13 KLF3 KLF5 KLF9 KLHDC10 KLHDC2 KLHDC4 KLHDC8B KLHL12 KLHL2 KLHL24 KLHL28 KLHL36 KLK8 KMT5C KRABD5 KRCC1 KRT16 KRT19 KRT23 KRT77 KRT78 KRTCAP3 KYAT3 LACC1 LAMA5 LAMTOR3 LANCL1 LARP1B LARS1 LCORL LDAF1 LDHB LEMD1 LEMD2 LEPR LETMD1 LHFPL2 LIMK2 LIPM LLGL2 LMAN1 LMAN2 LMBR1L LMBRD2 LMO4 LNPK LONRF1 LPAR6 LRATD2 LRIF1 LRIG2 LRP11 LRP8 LRRC75B LRRC8B LSM11 LSM5 LSM8 LTA4H LTAP1 LTB4R LTBP4 LTBR LY96 LYNX1 LYPD5 LYPD6B LYPLAL1 LYRM1 LYSET LYSMD1 LYSMD3 LYST LZIC MAF MAGED2 MAGEF1 MAGT1 MAL2 MAN1B1 MANBA MANF MAOA MAP3K20 MAPK10 MAPK14 MAPK6 MARF1 MARK3 MARS1 MAT2B MBD1 MBLAC2 MBOAT2 MCCC1 MCL1 MCRIP2 MDH1 MDM2 ME1 MED18 MED30 MED8 METTL15 METTL25B MFN1 MFSD11 MGST1 MIA2 MIB1 MIB2 MICA MICU2 MID1IP1 MIGA1 MINDY2 MINDY3 MINPP1 MIPOL1 MKKS MKNK2 MLEC MLF1 MLIP MLLT11 MMADHC MOAP1 MORC3 MORN4 MOSMO MOSPD2 MPC1 MPG MPLKIP MPPE1 MPST MPZL2 MPZL3 MR1 MROH6 MRPL13 MRPL42 MRPL51 MRPL52 MRPL54 MRPS14 MRPS18B MRPS23 MRPS33 MRS2 MSMO1 MSRB2 MST1 MT1E MTFR1 MTHFD1L MTHFD2 MTHFD2L MTHFR MTIF2 MTMR11 MTMR4 MTMR6 MTO1 MTX2 MTX3 MUC15 MVB12A MVK MYCL MYDGF MYO3B MYSM1 MZF1 MZT1 MZT2B N4BP2L2 N4BP3 NAA20 NAA30 NAB1 NABP1 NACA NADK2 NADSYN1 NAE1 NAGLU NAGS NALF2 NAMPT NANS NARS1 NAT9 NAXD NBAS NBR1 NCF2 NDE1 NDFIP1 NDFIP2 NDUFA1 NDUFA10 NDUFA12 NDUFAB1 NDUFB1 NDUFB11 NDUFB3 NDUFB5 NDUFC1 NDUFS1 NDUFS4 NECAB1 NECTIN4 NEGR1 NEIL2 NEMP2 NEU1 NFE2L2 NFIL3 NFKBIL1 NFKBIZ NFU1 NIPSNAP3A NIT1 NIT2 NKPD1 NMD3 NME3 NMNAT1 NMNAT3 NMRK1 NMU NOA1 NOAZFP NOC3L NOD2 NOL3 NOP53 NPC2 NPHP3 NPM1 NPM3 NRAS NRDC NSMCE1 NSMCE2 NSMCE4A NUCB2 NUDCD2 NUDT12 NUDT2 NUDT22 NUDT6 NUPR1 OARD1 OAT OAZ1 OBSL1 OCIAD1 ODR4 OFD1 OGT OMA1 OSBPL2 OSBPL8 OSCP1 OSER1 OSGIN1 OSTC OSTF1 OTUD1 OXLD1 OXR1 OXSM P2RX4 P2RY1 P3H2 PAAF1 PACSIN3 PAFAH1B2 PAN2 PANK1 PAPLN PAQR5 PAQR7 PARG PARL PARP6 PBXIP1 PC PCCA PCDH1 PCGF6 PCID2 PCK2 PCMTD1 PCMTD2 PCNP PCNX2 PCYT2 PDCD2 PDCL PDE2A PDGFA PDHB PDHX PDIA3 PDIA4 PDIA6 PDIK1L PDRG1 PEAR1 PELI1 PELO PER1 PERP PEX1 PEX13 PEX2 PEX6 PEX7 PFDN4 PFDN5 PFDN6 PFKFB2 PGAP1 PGAP4 PGLYRP4 PGM3 PHF7 PHGDH PHKA1 PHLDA1 PHLDA3 PI4K2A PIGA PIGF PIGK PIGL PIGN PIGV PILRB PIM3 PINK1 PIR PITPNC1 PITPNM3 PJA1 PJA2 PKD1 PLA2G3 PLA2G4A PLA2G4D PLA2G4F PLAG1 PLCD1 PLD1 PLD6 PLEKHA1 PLEKHA8 PLEKHB2 PLEKHF2 PLEKHG5 PLEKHH3 PLEKHM1 PLGRKT PLPP6 PLXDC2 PMAIP1 PMFBP1 PMM1 PNLIPRP3 PNPLA4 PNPLA8 PNRC1 POF1B POGLUT2 POLD4 POLI POLK POLL POLM POLR1H POLR3E POLR3GL POMT1 POT1 PPA1 PPA2 PPARA PPCS PPFIA3 PPFIBP2 PPIB PPIC PPIE PPIL3 PPIL6 PPL PPM1A PPM1M PPP1CB PPP1R26 PPP2CB PPP2R5A PPP2R5C PPP4R2 PPT2 PRCP PRDX3 PRELID3B PREPL PRKAA1 PRKAG1 PRKCSH PRKG2 PRKRA PRMT1 PRMT2 PRMT3 PRMT8 PRNP PROCR PRODH PROS1 PRPF39 PRPSAP2 PRR15 PRSS16 PRSS8 PSAT1 PSMA1 PSMA5 PSMA7 PSMB4 PSMC6 PSMD10 PSME2 PSMG4 PSPH PTCD2 PTCD3 PTCHD4 PTGES PTGR1 PTGS1 PTK6 PTPN13 PTS PUS10 PWWP2B PXK PYCR1 PYGB PYROXD1 QNG1 QPCT R3HDM2 RAB10 RAB11A RAB1A RAB27B RAB28 RAB33B RAB38 RAB3IP RAB40C RAB9A RABAC1 RABGGTB RAD17 RAD52 RAET1E RAET1G RALGDS RALGPS2 RAP2A RAP2C RAPGEF3 RAPGEFL1 RARG RASEF RB1CC1 RBL2 RBMX2 RBSN RCBTB2 RCC2 RCCD1 RDH12 REEP3 RER1 RETREG2 RETREG3 REX1BD RFNG RFXAP RGL2 RGS10 RGS14 RGS3 RHBDD1 RHBDD3 RHBDL1 RHOU RICTOR RIDA RIMOC1 RIT1 RMND1 RNF135 RNF139 RNF141 RNF144B RNF146 RNF149 RNF170 RNF185 RNF187 RNF41 RNF7 ROBO3 ROMO1 RORA RP2 RPAIN RPE RPL10 RPL13A RPL14 RPL17 RPL18 RPL21 RPL22 RPL22L1 RPL23A RPL27A RPL31 RPL34 RPL35 RPL35A RPL36A RPL37 RPL37A RPL38 RPL39 RPL4 RPL7A RPN1 RPP25L RPRD1A RPS10 RPS11 RPS12 RPS13 RPS14 RPS15A RPS18 RPS19 RPS19BP1 RPS2 RPS21 RPS25 RPS27A RPS3 RPS3A RPS6KA2 RPS6KA5 RPS9 RPSA RPUSD3 RRAGD RSL24D1 RSRP1 RTCA RUSF1 RXRA RXRB RYR1 S100A12 S100A6 S100A8 S100P S100PBP SACK1C SACK1F SAPCD2 SARAF SARS1 SAT1 SAT2 SAYSD1 SBF1 SC5D SCAND3 SCAP SCEL SCML1 SCNN1A SCOC SCP2 SCPEP1 SCRN3 SCYL2 SDCBP2 SDF2L1 SDHAF1 SDHAF4 SDHB SDHD SDR16C5 SDR9C7 SEC11C SEC22C SEC23A SEC23B SEC24D SEC61G SELENOF SELENOH SELENOI SELENOK SELENOS SEM1 SENP7 SEPSECS SERAC1 SERINC1 SERINC3 SERP1 SERPINB13 SERPINB3 SERPINB7 SESN1 SETD4 SETDB2 SF3B6 SFT2D1 SGPP2 SH2D3A SH3BP2 SH3YL1 SHF SIAH1 SIL1 SIRT3 SIRT7 SKIC2 SLC11A2 SLC12A6 SLC12A8 SLC16A14 SLC16A5 SLC17A5 SLC18B1 SLC19A2 SLC1A4 SLC1A5 SLC24A1 SLC25A26 SLC25A3 SLC27A5 SLC28A3 SLC2A1 SLC2A11 SLC2A13 SLC2A3 SLC2A9 SLC30A1 SLC30A5 SLC30A9 SLC31A1 SLC33A1 SLC33A2 SLC35A3 SLC35D2 SLC35F2 SLC35F5 SLC38A1 SLC38A2 SLC39A1 SLC39A11 SLC39A2 SLC39A6 SLC39A7 SLC39A9 SLC3A2 SLC44A3 SLC44A5 SLC48A1 SLC4A7 SLC50A1 SLC60A2 SLC66A1 SLC67A1 SLC6A9 SLC71A1 SLC7A11 SLC7A5 SLC9A9 SLIRP SLPI SMG5 SMIM1 SMIM13 SMIM14 SMIM29 SMIM7 SMPDL3A SMUG1 SNAP23 SNAPC1 SNAPC3 SNAPC5 SNRPD2 SNRPG SNX14 SNX16 SNX21 SORL1 SP6 SPATA7 SPCS3 SPG11 SPIN3 SPINK5 SPINK6 SPINT2 SPIRE1 SPON2 SPOP SPSB2 SPTLC1 SPTLC3 SPTSSA SPTSSB SRP54 SRP9 SRXN1 SSH3 SSR2 SSR3 STAG2 STAP2 STARD4 STC2 STK16 STK26 STK38L STK40 STN1 STRAP STT3B STX12 STX19 STX7 STYXL1 SUCLA2 SUCLG1 SUCLG2 SULT1A1 SUMF2 SURF1 SYF2 SYNE3 SYPL1 SYT14 SYVN1 TAF12 TAF13 TAF1A TAF1D TAPT1 TARS1 TBC1D14 TBC1D23 TBC1D31 TBC1D32 TBC1D8 TBL1XR1 TC2N TCAIM TCEA1 TCEAL8 TCEAL9 TCP11L2 TDRD9 TECPR1 TEF TENT5B TERF2IP TEX264 TGDS TGM1 TGM3 THAP3 THBD THG1L THNSL1 THNSL2 THOC6 TIMM17A TIMM29 TIMM44 TIMMDC1 TINF2 TIPE1 TLCD2 TM2D1 TM2D3 TM9SF3 TMA7 TMBIM6 TMED1 TMED10 TMED2 TMED3 TMED4 TMED7 TMED9 TMEM101 TMEM106B TMEM116 TMEM117 TMEM125 TMEM126B TMEM128 TMEM129 TMEM135 TMEM141 TMEM147 TMEM14C TMEM161B TMEM167A TMEM167B TMEM17 TMEM170A TMEM18 TMEM181 TMEM184A TMEM186 TMEM187 TMEM192 TMEM205 TMEM219 TMEM242 TMEM243 TMEM255B TMEM256 TMEM258 TMEM260 TMEM267 TMEM39A TMEM41B TMEM45A TMEM45B TMEM50A TMEM50B TMEM59 TMEM60 TMEM68 TMEM86A TMEM87B TMEM91 TMOD3 TMPRSS11E TMPRSS11F TMPRSS4 TMSB4X TMT1A TMTC3 TMX1 TNFAIP2 TNFAIP8 TNFRSF14 TNFRSF25 TNFSF9 TOM1L1 TOMM20 TOMM7 TOP1MT TOP2B TP63 TPBG TPRA1 TPRG1 TPRKB TPT1 TRADD TRAPPC11 TRAPPC13 TRAPPC2 TRAPPC8 TRIAP1 TRIB3 TRIM11 TRIM13 TRIM17 TRIM23 TRIM4 TRIM41 TRIM8 TRIP10 TRIQK TRIT1 TRMT10A TRMT11 TRMT2A TRPM4 TRPT1 TRUB1 TSC22D3 TSEN15 TSLIG2 TSPAN31 TSPAN4 TSPAN6 TST TTBK2 TTC23 TTC32 TTC39B TTC5 TTC9C TUBE1 TULP4 TVP23B TWF1 TXNDC17 TXNL4B TYSND1 UBAC2 UBE2J1 UBE2Q1 UBE2Q2 UBE2W UBL5 UBR1 UBR2 UEVLD UFL1 UGT1A6 UHRF2 ULBP1 UMAD1 UNC13D UNC50 UPP1 UQCC2 UQCRB UQCRC2 UQCRH UQCRQ USO1 USP19 USP21 USP3 USP33 UST VAMP2 VAMP4 VAT1 VAV3 VBP1 VCPIP1 VEGFA VIPAS39 VIPR1 VPS33B VPS39 VPS4B VPS50 VRK2 VWA5A WBP2 WDR12 WDR41 WDR45 WDR47 WDR89 WDSUB1 WFDC5 WHR1 WRAP73 WSB1 XBP1 XIAP XPNPEP3 XPOT XTBD1 YARS1 YBEY YES1 YIPF2 YIPF4 YIPF5 YIPF6 YPEL2 ZBED11 ZBTB16 ZBTB22 ZBTB3 ZBTB34 ZBTB41 ZBTB5 ZBTB7B ZC3H12A ZC3H6 ZCCHC10 ZCCHC4 ZCCHC7 ZCWPW1 ZDHHC21 ZDHHC24 ZFAND1 ZFAND6 ZFP14 ZFP30 ZFTRAF1 ZFYVE1 ZFYVE9 ZKSCAN3 ZMYM2 ZNF112 ZNF133 ZNF165 ZNF184 ZNF189 ZNF222 ZNF226 ZNF234 ZNF24 ZNF25 ZNF250 ZNF277 ZNF282 ZNF33A ZNF391 ZNF395 ZNF397 ZNF418 ZNF419 ZNF429 ZNF430 ZNF436 ZNF44 ZNF441 ZNF442 ZNF449 ZNF48 ZNF496 ZNF514 ZNF517 ZNF524 ZNF550 ZNF558 ZNF568 ZNF572 ZNF581 ZNF607 ZNF616 ZNF624 ZNF626 ZNF627 ZNF662 ZNF667 ZNF671 ZNF680 ZNF691 ZNF692 ZNF699 ZNF707 ZNF717 ZNF740 ZNF75D ZNF770 ZNF780A ZNF83 ZNF844 ZNF846 ZNF879 ZPLD1 ZSCAN12 ZSCAN18 ZSCAN30 ZSCAN9 ZUP1

Column: media-4.xlsx-cluster8_1883genes-Gene_name
Caption: analysis, and detected 435 genes that were differentially expressed between TCDD-treated siCtrl and siTFAP2A (**Supplementary Data 4**)
Genes (1855): A2ML1 AACS AADACL2 AAGAB AAMP AARS1 AASDH ABCA12 ABCA5 ABCB7 ABCG1 ABHD10 ABHD17B ABHD3 ABHD4 ABHD5 ABI1 ABTB1 ACADS ACAP1 ACAP3 ACBD5 ACBD6 ACCS ACOT13 ACOT2 ACSL1 ACTL6A ACTR10 ACTR6 ACY1 ACYP2 ADAM17 ADAM8 ADAMTS6 ADAMTSL4 ADAT2 ADCK2 ADH7 ADK ADM2 ADPRM ADTRP AFG1L AFTPH AGA AIF1L AIFM2 AIFM3 AIG1 AIP AJUBA AK3 AKAP10 AKAP8L AKR1C2 AKR1C3 AKTIP ALDH1A2 ALDH1L2 ALDH3A1 ALDH9A1 ALG12 ALG5 ALOX12B ALPK1 ALS2CL AMFR AMMECR1 AMMECR1L AMN AMN1 AMT AMZ2 ANGEL1 ANKRA2 ANKRD13D ANKRD35 ANKRD46 ANKS3 ANKZF1 ANXA3 AP1AR AP1M2 APH1A APIP APLF APPBP2 AQP3 ARAP1 ARFRP1 ARG1 ARG2 ARHGAP22 ARHGAP27 ARHGEF18 ARHGEF2 ARHGEF37 ARL1 ARL16 ARL4A ARL4D ARL5B ARMC10 ARMCX1 ARPC5 ARRDC1 ARRDC3 ARTN ARV1 ASAH1 ASAP2 ASAP3 ASCC1 ASCL2 ASNS ASPG ATAD1 ATF4 ATG12 ATG14 ATG4A ATG7 ATL2 ATP10D ATP11B ATP2C2 ATP5F1B ATP5F1E ATP5MK ATP5PD ATP6AP2 ATP6V0B ATP6V1A ATP6V1B2 ATP6V1C2 ATP6V1G1 ATP6V1H ATP8B1 ATP8B2 ATXN3 AUH AVEN AVPI1 AZIN1 B2M B3GNT9 B4GALT4 B4GALT7 BAG4 BAMBI BBOX1 BBS10 BBS12 BBS7 BCDIN3D BCL2L10 BCL2L2 BCL6 BDH2 BEST1 BET1 BFSP1 BICDL1 BICDL2 BIK BIRC3 BIVM BKGD BLMH BLOC1S4 BLOC1S6 BLVRB BMAL1 BNIP2 BNIPL BOD1 BORCS6 BPNT2 BRD1 BRF2 BRI3 BROX BSPRY BTBD10 BTF3L4 BTG1 BTG2 C11orf65 C12orf60 C12orf76 C14orf93 C15orf40 C15orf61 C15orf62 C17orf75 C19orf33 C1GALT1C1 C1orf210 C22orf39 C5orf34 C8orf82 C9orf40 C9orf72 CA5B CADM1 CADM4 CALCOCO1 CALR CAMK2D CAMKK1 CAMLG CANX CAPG CAPN10 CAPN12 CAPN7 CAPNS1 CAPNS2 CARD14 CARM1 CARS1 CASP4 CASZ1 CBLC CBR4 CBS CBX3 CBX8 CCDC126 CCDC167 CCDC28A CCDC51 CCDC71L CCDC85B CCDC88B CCL20 CCNB1IP1 CCNC CCNG1 CCNG2 CCNL2 CCNO CCPG1 CCSAP CCT8 CCZ1B CD1D CD36 CD55 CD9 CDC34 CDC37L1 CDC42EP5 CDH26 CDK10 CDK7 CDKN1A CDKN1B CDKN2B CDKN3 CDS1 CEBPB CEBPG CEP120 CEP44 CEP57 CEP70 CEPT1 CERS3 CERS4 CES2 CETN3 CFAP298 CFAP36 CFDP1 CFLAR CHAC1 CHCHD2 CHD2 CHID1 CHMP1B CHMP4C CHMP5 CHODL CHP2 CHURC1 CIAO3 CKB CLCA2 CLCN5 CLDN12 CLDN7 CLDND1 CLIP2 CLIP4 CLK1 CLK4 CLNS1A CLPX CMPK1 CMTM6 CNBP CNGA1 CNIH1 CNIH4 CNKSR3 CNOT8 CNPPD1 CNTRL COA5 COA6 COG3 COG4 COG6 COL8A1 COMMD10 COMMD3 COMMD8 COPA COPB1 COPS4 COPS8 COQ2 COQ5 COQ8B COX11 COX14 COX18 COX5B COX6A1 COX6C COX7A2L COX7C CPNE1 CPNE8 CPOX CPS1 CRADD CRB3 CREBRF CREBZF CREG1 CRELD1 CRELD2 CRIPT CRLF3 CRTAP CRYL1 CRYZ CSNK1A1 CSNK1G3 CSTA CTH CTSL CUL9 CWH43 CYB561 CYB5R4 CYP39A1 CYP3A5 CYP4B1 CYP4F12 CYP51A1 D2HGDH DAPK1 DAPL1 DBP DBT DCAF11 DCK DCTD DCTN3 DCUN1D1 DCUN1D3 DCUN1D5 DCXR DDHD2 DDIT3 DDIT4 DDOST DDR2 DDX17 DECR1 DEDD2 DEF6 DEFB1 DENND4C DESI2 DGAT2 DGCR6 DGKQ DHDH DHPS DHRS7 DHX32 DLK2 DMAC1 DMRTA1 DMXL1 DNAJA4 DNAJB11 DNAJB14 DNAJB9 DNAJC10 DNAJC19 DNAJC24 DNAJC3 DNAL4 DNASE1 DNER DNPH1 DOCK9 DOP1A DPH5 DPH7 DPP7 DPY19L4 DR1 DRAM2 DSC1 DSG3 DSTYK DUS4L DUSP19 DUSP5 DVL1 DYM DYNC2LI1 EBAG9 EBPL ECHDC1 ECM2 ECSIT EDEM1 EDEM2 EDEM3 EEF1A1 EEF1D EFCAB11 EFNA3 EFS EHBP1L1 EHF EIF2A EIF2AK3 EIF2S2 EIF2S3 EIF3E EIF3K EIF4A2 EIF4B EIPR1 ELMO3 ELOC ELOVL4 ELOVL7 ELP2 EMC3 EMC9 EML2 ENDOG ENDOV ENTPD6 ENTR1 ENY2 EPGN EPHB3 EPHX2 EPOR EPPK1 EPRS1 EPS15 EPS8L1 ERCC6 EREG ERGIC3 ERI2 ERLEC1 ERMAP ERMARD ERO1B ERP29 ERP44 ESCO1 ESRP1 ESRRA ESYT3 ETAA1 EVA1B EVI5L EVPL EXD2 EXD3 EXOC1 EXOC5 EXPH5 EZH1 F11R FAHD1 FAM117B FAM131A FAM135A FAM167A FAM169A FAM174A FAM177A1 FAM199X FAM20B FAM219B FAM220A FAM228B FAM241A FAM3A FAM76B FAM8A1 FAN1 FANCE FANCF FAU FBH1 FBXL14 FBXL20 FBXL3 FBXL4 FBXL5 FBXO27 FBXO38 FBXO45 FBXO8 FBXW4 FCGRT FCSK FDXR FGF11 FGF2 FGFR3 FH FHL1 FICD FIG4 FKBP2 FLCN FLRT3 FLYWCH1 FMNL2 FNIP1 FNIP2 FNTA FOXN2 FOXQ1 FPGT FRA10AC1 FRAT2 FRMD6 FRRS1 FUCA1 FUCA2 FUNDC1 FUT1 FUT3 FUZ FXR1 FXYD3 FYN FZD6 G2E3 GAB1 GABPA GALK1 GALK2 GALNT3 GALNT5 GAREM1 GAST GATAD1 GATD3 GCHFR GCNT4 GDF15 GDPD3 GET1 GGACT GHITM GID4 GID8 GK5 GLRX3 GLRX5 GLUD1 GMCL1 GMPR2 GNAI3 GNB1L GNB5 GNRH1 GNS GOLGA2 GOLGA5 GOLPH3L GOT1 GPATCH2 GPBP1L1 GPD1L GPN3 GPR107 GPRC5C GPRIN2 GPSM1 GPSM2 GPT2 GPX8 GRAMD2A GRB10 GRPEL2 GSAP GSDMB GSKIP GSS GSTO1 GSTO2 GSTZ1 GTF2A2 GTF2F2 GTF2H3 GTF2H5 GTF2IRD1 GTF3C3 GTPBP2 H1-0 H2AJ H3-3B HACL1 HACL2 HADHA HADHB HAGH HAL HAPSTR1 HARS2 HAUS4 HAX1 HBP1 HCFC2 HDAC11 HDAC5 HDAC6 HDAC9 HDDC3 HDHD3 HDHD5 HDIP1 HEATR5A HEATR5B HEBP2 HECA HECTD4 HEMK1 HERC4 HERPUD1 HES7 HEXA HEXD HFE HINFP HINT1 HINT3 HK1 HKDC1 HLA-E HMBOX1 HMGCL HMGN4 HMMR HNRNPC HNRNPDL HNRNPH2 HOOK1 HOOK2 HOPX HPGD HPS5 HSBP1L1 HSD17B12 HSD17B2 HSD17B7 HSDL2 HSF2 HSP90B1 HSPA13 HSPA5 HSPBAP1 HTATIP2 HTR7 HTRA1 HTRA2 HYCC2 HYOU1 IAH1 IARS1 IARS2 IBTK ID1 ID3 IER3IP1 IFI27 IFI27L2 IFNGR1 IFNGR2 IFNLR1 IFT27 IFT43 IFT80 IGBP1 IGFL2 IGIP IGSF8 IL10RB IL11 IL17RC IL20RB IMPDH2 ING4 INO80B INPP1 INPPL1 INSIG2 INSYN1 INTS10 INTS14 INTS2 INTS6 IPMK IQCB1 IRAK4 ITCH ITSN2 JDP2 JMJD7-PLA2G4B JMY JPH2 JRKL KANSL1L KARS1 KATNBL1 KBTBD2 KBTBD6 KCNG1 KCNK1 KCNK10 KCTD15 KCTD9 KDM4A KDM7A KGD4 KHDC4 KHNYN KIF13B KIF21A KIF5B KIFAP3 KIFC2 KIFC3 KLF13 KLF3 KLF5 KLF9 KLHDC10 KLHDC2 KLHDC4 KLHDC8B KLHL12 KLHL2 KLHL24 KLHL28 KLHL36 KLK8 KMT5C KRABD5 KRCC1 KRT16 KRT19 KRT23 KRT77 KRT78 KRTCAP3 KYAT3 LACC1 LAMA5 LAMTOR3 LANCL1 LARP1B LARS1 LCORL LDAF1 LDHB LEMD1 LEMD2 LEPR LETMD1 LHFPL2 LIMK2 LIPM LLGL2 LMAN1 LMAN2 LMBR1L LMBRD2 LMO4 LNPK LONRF1 LPAR6 LRATD2 LRIF1 LRIG2 LRP11 LRP8 LRRC75B LRRC8B LSM11 LSM5 LTA4H LTAP1 LTB4R LTBP4 LTBR LY96 LYNX1 LYPD5 LYPD6B LYPLAL1 LYRM1 LYSET LYSMD1 LYSMD3 LYST LZIC MAF MAGED2 MAGEF1 MAGT1 MAL2 MAN1B1 MANBA MANF MAOA MAP3K20 MAPK10 MAPK14 MAPK6 MARF1 MARK3 MAT2B MBD1 MBLAC2 MBOAT2 MCCC1 MCL1 MCRIP2 MDH1 MDM2 ME1 MED18 MED30 MED8 METTL15 METTL25B MFN1 MFSD11 MGST1 MIA2 MIB1 MIB2 MICA MICU2 MID1IP1 MIGA1 MINDY2 MINDY3 MINPP1 MIPOL1 MKKS MKNK2 MLEC MLF1 MLIP MLLT11 MMADHC MMP28 MOAP1 MORC3 MORN4 MOSMO MOSPD2 MPC1 MPG MPLKIP MPPE1 MPST MPZL2 MPZL3 MR1 MROH6 MRPL13 MRPL42 MRPL51 MRPL52 MRPL54 MRPS14 MRPS18B MRPS23 MRPS33 MRS2 MSMO1 MSRB2 MST1 MT1E MTFR1 MTHFD1L MTHFD2 MTHFD2L MTHFR MTIF2 MTMR11 MTMR4 MTMR6 MTO1 MTX2 MTX3 MUC15 MVB12A MVK MYCL MYDGF MYO3B MYSM1 MZF1 MZT1 MZT2B N4BP2L2 N4BP3 NAA20 NAA30 NAA38 NAB1 NABP1 NACA NADK2 NADSYN1 NAE1 NAGLU NAGS NALF2 NAMPT NANS NARS1 NAT9 NAXD NBAS NBR1 NCF2 NDE1 NDFIP1 NDFIP2 NDUFA1 NDUFA10 NDUFA12 NDUFAB1 NDUFB1 NDUFB11 NDUFB3 NDUFB5 NDUFC1 NDUFS1 NDUFS4 NECAB1 NECTIN4 NEGR1 NEIL2 NEMP2 NEU1 NFE2L2 NFIL3 NFKBIL1 NFKBIZ NFU1 NIPSNAP3A NIT1 NIT2 NKPD1 NMD3 NME3 NMNAT1 NMNAT3 NMRK1 NMU NOA1 NOAZFP NOC3L NOD2 NOL3 NOP53 NPC2 NPHP3 NPM1 NPM3 NRAS NRDC NSMCE1 NSMCE2 NSMCE4A NUCB2 NUDCD2 NUDT12 NUDT18 NUDT2 NUDT22 NUDT6 NUPR1 OARD1 OAT OAZ1 OBSL1 OCIAD1 ODR4 OFD1 OGT OMA1 OSBPL2 OSBPL8 OSCP1 OSER1 OSGIN1 OSTC OSTF1 OTUD1 OXLD1 OXR1 OXSM P2RX4 P2RY1 P3H2 PAAF1 PACSIN3 PAFAH1B2 PAGR1 PAN2 PANK1 PAPLN PAQR5 PAQR7 PARG PARL PARP6 PBXIP1 PC PCCA PCDH1 PCGF6 PCID2 PCK2 PCMTD1 PCMTD2 PCNP PCNX2 PCYT2 PDCD2 PDCL PDE2A PDGFA PDHB PDHX PDIA3 PDIA4 PDIA6 PDIK1L PDRG1 PEAR1 PELI1 PELO PER1 PERP PEX1 PEX13 PEX2 PEX6 PEX7 PFDN4 PFDN5 PFDN6 PFKFB2 PGAP1 PGAP4 PGLYRP4 PGM3 PHF7 PHGDH PHKA1 PHLDA1 PHLDA3 PI4K2A PIGA PIGF PIGK PIGL PIGN PIGV PILRB PIM3 PINK1 PIR PITPNC1 PITPNM3 PJA1 PJA2 PKD1 PLA2G3 PLA2G4A PLA2G4D PLA2G4F PLAG1 PLCD1 PLD1 PLD6 PLEKHA1 PLEKHA8 PLEKHB2 PLEKHF2 PLEKHG5 PLEKHH3 PLEKHM1 PLGRKT PLPP6 PLXDC2 PMAIP1 PMFBP1 PMM1 PNLIPRP3 PNPLA4 PNPLA8 PNRC1 POF1B POGLUT2 POLD4 POLI POLK POLL POLM POLR1H POLR3E POLR3GL POMT1 POT1 PPA1 PPA2 PPARA PPCS PPFIA3 PPFIBP2 PPIB PPIC PPIE PPIL3 PPIL6 PPL PPM1A PPM1M PPP1CB PPP1R26 PPP2CB PPP2R5A PPP2R5C PPP4R2 PPP4R3B PPT2 PRCP PRDX3 PRELID3B PREPL PRKAA1 PRKAG1 PRKCSH PRKG2 PRKRA PRMT1 PRMT2 PRMT3 PRMT8 PRNP PROCR PRODH PROS1 PRPF39 PRPSAP2 PRR15 PRSS16 PRSS8 PSAT1 PSMA1 PSMA5 PSMA7 PSMB4 PSMC6 PSMD10 PSME2 PSMG4 PSPH PTCD2 PTCD3 PTCHD4 PTGES PTGR1 PTGS1 PTK6 PTPN13 PTS PUS10 PWWP2B PXK PYCR1 PYGB PYROXD1 QNG1 QPCT R3HDM2 RAB10 RAB11A RAB1A RAB27B RAB28 RAB33B RAB38 RAB3IP RAB40C RAB9A RABAC1 RABGGTB RAD17 RAD52 RAET1E RAET1G RALGDS RALGPS2 RAP2A RAP2C RAPGEF3 RAPGEFL1 RARG RASEF RASSF5 RB1CC1 RBL2 RBMX2 RBSN RCBTB2 RCC2 RCCD1 RDH12 REEP3 RER1 RETREG2 RETREG3 REX1BD RFNG RFXAP RGL2 RGS10 RGS14 RGS3 RHBDD1 RHBDD3 RHBDL1 RHOU RICTOR RIDA RIMOC1 RIT1 RMND1 RNF135 RNF139 RNF141 RNF144B RNF146 RNF149 RNF170 RNF185 RNF187 RNF41 RNF7 ROBO3 ROMO1 RORA RP2 RPAIN RPE RPL10 RPL13A RPL14 RPL17 RPL18 RPL21 RPL22 RPL22L1 RPL23A RPL27A RPL31 RPL34 RPL35 RPL35A RPL36A RPL37 RPL37A RPL38 RPL39 RPL4 RPL7A RPN1 RPP25L RPRD1A RPS10 RPS11 RPS12 RPS13 RPS14 RPS15A RPS18 RPS19 RPS19BP1 RPS2 RPS21 RPS25 RPS27A RPS3 RPS3A RPS6KA2 RPS6KA5 RPS9 RPSA RPUSD3 RRAGD RSL24D1 RSRP1 RTCA RUSF1 RXRA RXRB RYR1 S100A12 S100A6 S100A8 S100P S100PBP SACK1C SACK1F SAPCD2 SARAF SAT1 SAT2 SAYSD1 SBF1 SC5D SCAND3 SCAP SCEL SCML1 SCNN1A SCO2 SCOC SCP2 SCPEP1 SCRN3 SCYL2 SDCBP2 SDF2L1 SDHAF1 SDHAF4 SDHB SDHD SDR16C5 SDR9C7 SEC11C SEC22C SEC23A SEC23B SEC24D SEC61G SELENOH SELENOI SELENOK SELENOS SENP7 SEPSECS SERAC1 SERINC1 SERINC3 SERP1 SERPINB13 SERPINB3 SERPINB7 SESN1 SETD4 SETDB2 SF3B6 SFT2D1 SGPP2 SH2D3A SH3BP2 SH3YL1 SHF SIAH1 SIL1 SIRT3 SIRT7 SKIC2 SLC11A2 SLC12A6 SLC12A8 SLC16A14 SLC16A5 SLC17A5 SLC18B1 SLC19A2 SLC1A4 SLC1A5 SLC24A1 SLC25A26 SLC25A3 SLC27A5 SLC28A3 SLC2A1 SLC2A11 SLC2A13 SLC2A3 SLC2A9 SLC30A1 SLC30A5 SLC30A9 SLC31A1 SLC33A1 SLC33A2 SLC35A3 SLC35D2 SLC35F2 SLC35F5 SLC38A1 SLC38A2 SLC39A1 SLC39A11 SLC39A2 SLC39A6 SLC39A7 SLC39A9 SLC3A2 SLC44A3 SLC44A5 SLC48A1 SLC4A7 SLC50A1 SLC60A2 SLC66A1 SLC67A1 SLC6A14 SLC6A9 SLC71A1 SLC7A11 SLC7A5 SLC9A9 SLIRP SLPI SMG5 SMIM1 SMIM13 SMIM14 SMIM29 SMIM7 SMPDL3A SMUG1 SNAP23 SNAPC1 SNAPC3 SNAPC5 SNRPD2 SNRPG SNX14 SNX16 SNX21 SOCS7 SORL1 SP6 SPATA7 SPCS3 SPG11 SPIN3 SPINK5 SPINK6 SPINT2 SPIRE1 SPON2 SPOP SPSB2 SPTLC1 SPTLC3 SPTSSA SPTSSB SRP54 SRP9 SRXN1 SSH3 SSR2 SSR3 STAG2 STAP2 STARD4 STC2 STK16 STK26 STK38L STK40 STN1 STRAP STT3B STX12 STX19 STX7 STYXL1 SUCLA2 SUCLG1 SUCLG2 SULT1A1 SUMF2 SURF1 SYF2 SYNE3 SYPL1 SYT14 SYVN1 TAF12 TAF13 TAF1A TAF1D TAPT1 TARS1 TBC1D14 TBC1D23 TBC1D31 TBC1D32 TBC1D8 TBL1XR1 TC2N TCAIM TCEA1 TCEAL8 TCEAL9 TCP11L2 TDRD9 TECPR1 TEF TENT5B TERF2IP TEX264 TGDS TGM1 TGM3 THAP3 THBD THG1L THNSL1 THNSL2 THOC6 TIMM17A TIMM29 TIMM44 TIMMDC1 TINF2 TIPE1 TLCD2 TM2D1 TM2D3 TM9SF3 TMA7 TMBIM6 TMED1 TMED10 TMED2 TMED3 TMED4 TMED7 TMED9 TMEM101 TMEM106B TMEM116 TMEM117 TMEM125 TMEM126B TMEM128 TMEM129 TMEM135 TMEM141 TMEM147 TMEM14C TMEM161B TMEM167A TMEM167B TMEM17 TMEM170A TMEM18 TMEM181 TMEM184A TMEM186 TMEM187 TMEM192 TMEM205 TMEM219 TMEM242 TMEM243 TMEM255B TMEM256 TMEM258 TMEM260 TMEM267 TMEM39A TMEM41B TMEM45A TMEM45B TMEM50A TMEM50B TMEM59 TMEM60 TMEM68 TMEM86A TMEM87B TMEM91 TMOD3 TMPRSS11E TMPRSS11F TMPRSS4 TMSB4X TMT1A TMTC3 TMX1 TNFAIP2 TNFAIP8 TNFRSF14 TNFRSF25 TNFSF9 TOM1L1 TOMM20 TOMM7 TOP1MT TOP2B TP63 TPBG TPRA1 TPRG1 TPRKB TPT1 TRADD TRAPPC11 TRAPPC13 TRAPPC2 TRAPPC8 TRIAP1 TRIB3 TRIM11 TRIM13 TRIM17 TRIM23 TRIM4 TRIM41 TRIM8 TRIP10 TRIQK TRIT1 TRMT10A TRMT11 TRMT2A TRPM4 TRPT1 TRUB1 TSC22D3 TSEN15 TSLIG2 TSPAN31 TSPAN4 TSPAN6 TST TTBK2 TTC23 TTC32 TTC39B TTC5 TTC9C TUBE1 TULP4 TVP23B TWF1 TXNDC17 TXNL4B TYSND1 UBAC2 UBE2J1 UBE2Q1 UBE2Q2 UBE2W UBL5 UBR1 UBR2 UEVLD UFL1 UGT1A6 UHRF2 ULBP1 UMAD1 UNC13D UNC50 UPP1 UQCC2 UQCRB UQCRC2 UQCRH UQCRQ USO1 USP19 USP21 USP3 USP33 UST VAMP2 VAMP4 VAT1 VAV3 VBP1 VCPIP1 VEGFA VIPAS39 VIPR1 VPS33B VPS39 VPS4B VPS50 VRK2 VWA5A WBP2 WDR12 WDR41 WDR45 WDR47 WDR89 WDSUB1 WFDC5 WHR1 WRAP73 WSB1 XBP1 XIAP XPNPEP3 XPOT XTBD1 YARS1 YBEY YES1 YIPF2 YIPF4 YIPF5 YIPF6 YPEL2 ZBED11 ZBTB16 ZBTB22 ZBTB3 ZBTB34 ZBTB41 ZBTB5 ZBTB7B ZC3H12A ZC3H6 ZCCHC10 ZCCHC4 ZCCHC7 ZCWPW1 ZDHHC21 ZDHHC24 ZFAND1 ZFAND6 ZFP14 ZFP30 ZFTRAF1 ZFYVE1 ZFYVE9 ZKSCAN3 ZMYM2 ZNF112 ZNF133 ZNF165 ZNF184 ZNF189 ZNF222 ZNF226 ZNF234 ZNF24 ZNF25 ZNF250 ZNF277 ZNF282 ZNF33A ZNF391 ZNF395 ZNF397 ZNF418 ZNF419 ZNF429 ZNF430 ZNF436 ZNF44 ZNF441 ZNF442 ZNF449 ZNF48 ZNF496 ZNF514 ZNF517 ZNF524 ZNF550 ZNF558 ZNF568 ZNF572 ZNF581 ZNF607 ZNF616 ZNF624 ZNF626 ZNF627 ZNF662 ZNF667 ZNF671 ZNF680 ZNF691 ZNF692 ZNF699 ZNF707 ZNF717 ZNF740 ZNF75D ZNF770 ZNF780A ZNF83 ZNF844 ZNF846 ZNF879 ZPLD1 ZSCAN12 ZSCAN18 ZSCAN30 ZSCAN9 ZUP1
